Gene lists read by software from the paper's tables and supplementary files (Rummagene). Names were converted to human gene symbols, whatever the organism studied; row order is not kept.

Genes (36): CEBPA, SOX2, NEUROG2, POU5F1, PBX1, TP63, GRHL2, FOXA2, SPI1, GATA1, ARID3A, FOXD3, GATA2, HNF4A, FOXG1, SOX10, KLF4, MESP1, ASCL1, KLF1, SOX9, CDX2, MYOD1, MYF5, IRF8, GATA4, CEBPB, DMRT1, SOX3, ESRRB, FOXA3, NEUROD1, MEIS1, GATA3, PAX7, ISL1
Column: SCT3-10-230-s001.xls-Sheet1-Supplementary_Table_1_Literature_evidence_for_PFs_involved_in_cell_conversion
Caption: PFs that have previously been reported to be involved in cell conversion protocols (Table **S1**)  Table S1 List of literature evidence for PFs known to be involved in cell conversions  Click here for additional data file

Genes (47): MYOD1, ASCL1, FOXA3, TCF3, ID3, TBX5, GATA3, OLIG2, LMX1B, CEBPA, SOX10, HNF1A, FOXG1, PDX1, LIN28A, MYCN, MYT1L, MEIS1, EOMES, OLIG1, NEUROG2, BACH2, PHOX2A, NKX6-2, NKX6-1, MYF5, HNF4A, KLF4, SPI1, GATA4, GATA2, ISL1, PAX3, SOX2, MAFA, MYC, LMX1A, NKX2-5, FEV, FOXA2, PBX1, PHOX2B, TF, HLF, PAX7, TAL1, NEUROD1
Column: SCT3-10-230-s003.xls-Sheet1-Unnamed_1
Caption: which encompassed conversions into broad cell types, subtypes, and phenotypic states (Tables 1 and **S3**)  Table S3 List of literature evidence for predicted cell conversion TFs being used for cell conversion experiments  Click here for additional data file

Paper: PMC7848352
